Paper: PMC10888358
Source: Rummagene, which extracts columns of genes from supplementary tables. Genes are given as human symbols even where the study used another organism, and not in the table's order.

Column: ijms-25-02029.nxml-Table_2-GENE
Genes (8): ATG5, ATG9A, LAMP1, MAP1LC3A, NUP62, STX17, TBP, ULK1

Column: ijms-25-02029.nxml-Table_3-Antigen
Genes (7): ATG5, ATG9A, LAMP1, MAP1LC3A, NUP62, STX17, ULK1
